Paper: PMC10551447
Gene lists read by software from the paper's tables and supplementary files (Rummagene). Names were converted to human gene symbols, whatever the organism studied; row order is not kept.

Column: fonc-13-1202656.nxml--Factors
Caption: suggesting HBXIP plays a key role in VM ( Figure 3 ) (128) ( **Table 1**)  Genes and their functions related to vascular mimicry in urological tumorsKIAA1199ZEB1Sp1TR4VE-cadherinPRRX1PP2ACIP2AARL-2HGPHLDB2TG2miR-124BCAT2Siglec15HBXIP
Genes (11): CIP2A CDH5 CEMIP NR2C2 PHLDB2 PTPA ZEB1 BCAT2 LAMTOR5 PRRX1 AR
